Source: Rummagene, which extracts columns of genes from supplementary tables. Genes are given as human symbols even where the study used another organism, and not in the table's order.

Genes (43): APC, AR, ARID1A, ATM, BRAF, BRCA1, BRCA2, BRIP1, CCND2, CDH1, CDKN2A, CHEK2, CTNNB1, EGFR, ERBB2, EZH2, FGFR1, FGFR2, FGFR3, GNAS, IDH1, JAK2, KIT, KRAS, MAP2K1, MET, MLH1, MSH2, MSH6, NF1, NOTCH1, PALB2, PIK3CA, PMS2, PTEN, RAD51C, RAF1, RB1, SMAD4, STK11, TERT, TP53, VHL
Column: 41598_2025_90013_MOESM2_ESM.xlsx-supplementary_table_6-Unnamed_3

Genes (80): AKT1, AKT2, ALK, APC, AR, ARAF, ARID1A, ATM, BRAF, BRCA1, BRCA2, BRIP1, CCND1, CCND2, CCNE1, CD274, CDH1, CDK12, CDK4, CDK6, CDKN2A, CDKN2B, CHEK2, CTNNB1, DDR2, EGFR, ERBB2, ESR1, EZH2, FANCA, FBXW7, FGFR1, FGFR2, FGFR3, GATA3, GNA11, GNAQ, GNAS, HRAS, IDH1, IDH2, JAK2, JAK3, KIT, KRAS, MAP2K1, MAP2K2, MET, MLH1, MPL, MSH2, MSH6, MTOR, MYC, NF1, NOTCH1, NPM1, NRAS, NTRK1, PALB2, PDGFRA, PIK3CA, PMS2, PTEN, PTPN11, RAD51C, RAD51D, RAF1, RB1, RET, RHOA, RIT1, ROS1, SMAD4, SMO, STK11, TERT, TP53, TSC1, VHL
Column: 41598_2025_90013_MOESM2_ESM.xlsx-supplementary_table_7-Supplementary_Table_7_Genes_where_VAF_was_assessed_in_the_orthogonal_tumor-naïve_targeted-panel_assay

Paper: PMC11836444
